Gene lists read by software from the paper's tables and supplementary files (Rummagene). Names were converted to human gene symbols, whatever the organism studied; row order is not kept.

Genes (6): ACTN1 BAX DDB2 FDXR TP53 TSPYL2
Column: 41598_2020_69460_MOESM1_ESM.docx-2-Day_Biomarkers
Caption: discriminate low doses (0 and 1 Gy) vs. high dose (3 Gy) (Supplementary Table **S1**)  Supplementary information

Paper: PMC7392759
